Paper: PMC8044133 (part 8 of 9)
Gene lists read by software from the paper's tables and supplementary files (Rummagene). Names were converted to human gene symbols, whatever the organism studied; row order is not kept.

Column: 41467_2021_22368_MOESM5_ESM.xlsx-ICA-Unnamed_6
Caption: We used the R package Signac**2**  Supplementary Data 2
Genes (1071): ABCA5, ABCC4, ABCC6, ABCG1, ABLIM1, ABR, ABTB2, ABTB3, ACACB, ACBD3, ACKR3, ACOT11, ACOXL, ACSF2, ACSL1, ADAMTS15, ADAMTS16, ADAMTS5, ADAMTS9, ADCY5, ADGRF1, ADGRL1, ADRA1B, ADRA2C, ADRB1, AFDN, AGAP3, AGBL4, AGXT, AHCYL2, AJAP1, AK4, AKT3, ALDH1A3, ALDH1B1, ALDH1L1, ALDH2, ALDH4A1, ALDOB, ALOX5AP, ALPL, ALS2CL, AMPD3, ANKRD2, ANKRD29, ANKRD31, ANKRD33, ANKRD33B, ANKRD50, ANKS1A, ANPEP, ANXA11, ANXA2R, ANXA4, AOAH, AOC3, AOPEP, APBB2, APH1B, AQP1, AQP5, AQP6, ARAP1, ARFGAP3, ARHGAP26, ARHGAP27, ARHGAP31, ARHGEF10, ARHGEF3, ARHGEF7, ARL15, ASAP2, ASB5, ASB7, ASS1, ATF3, ATG101, ATG4C, ATL2, ATP11A, ATP1A1, ATP1B1, ATP2C1, ATP4B, ATP6V0A1, ATP6V0A4, ATP6V0D2, ATP8A2, ATP9A, AVPR1A, B3GAT1, B3GNT8, B4GALNT3, B9D2, BACE2, BACH2, BAG5, BAIAP2L1, BARX2, BCL9, BCOR, BDKRB2, BHLHE40, BIN1, BMF, BMP4, BNC2, BNIP3L, BPNT2, BRINP1, BSND, BUD13, C10orf62, C10orf71, C12orf75, C14orf132, C19orf38, C19orf81, C1orf116, C1orf21, C2CD4D, C4orf51, C5orf15, C5orf58, CA12, CAB39, CACNB2, CACNB3, CADM1, CALML3, CAMK1D, CAMK2N1, CAMTA1, CAND1, CAPN2, CARD10, CASP7, CASZ1, CBX7, CCBE1, CCDC12, CCDC13, CCDC174, CCDC200, CCDC34, CCDC40, CCDC68, CCDC88C, CCN4, CCNI2, CCNJL, CCNL1, CCNQ, CCSER1, CD55, CDC42BPB, CDC42EP4, CDC50B, CDCA7L, CDH1, CDH15, CDH2, CDH20, CDK19, CDON, CDYL2, CECR2, CELF1, CELF2, CELF5, CELSR1, CERKL, CERS4, CFDP1, CGNL1, CHAF1B, CHIT1, CHL1, CHRDL2, CHRM3, CHRNA4, CHRNB3, CHST2, CHST3, CIT, CITED2, CKMT2, CLASP1, CLDN4, CLDN8, CLIP1, CLIP2, CLIP4, CLMN, CLNK, CLPB, CLSTN3, CLU, CLXN, CNTN4, COL27A1, COL4A1, COL4A2, CORO7, CPAMD8, CPEB2, CPEB4, CPN2, CPNE8, CPT1A, CR1L, CRELD2, CRHR1, CRIM1, CRMP1, CRNN, CRYAA, CRYL1, CSDC2, CSGALNACT1, CST7, CTBP2, CTDP1, CTPS1, CTTNBP2, CUEDC1, CUX1, CXCL14, CYB5R3, CYP4A11, CYP8B1, CYRIB, CYTIP, DAGLA, DAP, DBH, DCAF4, DCLK2, DCTN1, DDC, DDR1, DEAF1, DEFB1, DENND1A, DENND5A, DGKI, DHCR24, DICER1, DIO1, DIP2C, DKKL1, DLG5, DLGAP2, DLL4, DLX2, DMGDH, DMKN, DMRT2, DNAJC5B, DNM1, DOCK1, DOCK10, DOCK5, DOCK8, DOK4, DPEP1, DPYSL2, DRAM1, DSC2, DSG2, DSP, DUSP2, DUSP8, DUSP9, DZIP1, DZIP1L, EBF2, ECE1, ECHDC3, EDARADD, EDC3, EEA1, EEFSEC, EFEMP1, EFHD1, EFNA5, EGFR, EIF4E2, EIPR1, ELF2, ELFN2, ELOA, EML2, ENOX1, ENTREP1, EPAS1, EPB41L4B, EPCAM, EPHX3, EPS15L1, ERGIC1, ERP27, ERRFI1, ESRRB, ESRRG, ETS2, EVA1C, EXOC6, EYA2, EZR, F3, FAAP20, FAM110B, FAM110C, FAM114A1, FAM120B, FAM13C, FAM151A, FAM161A, FAM171A1, FAM220A, FAM241B, FAM24B, FAM53B, FAN1, FARP1, FBN3, FBXL20, FBXO27, FBXO32, FBXO34, FCMR, FGD4, FGD5, FGF9, FHDC1, FKBP5, FLNB, FMNL3, FMO4, FNDC3A, FNIP2, FOSL2, FOXD1, FOXD2, FOXI1, FOXN3, FOXO1, FOXP1, FOXQ1, FREM1, FRMD1, FRMD4A, FRMD4B, FSTL4, FYB2, FZD7, GAD1, GADD45G, GAL3ST1, GALNT10, GALNT14, GALNT16, GALNT17, GALNT18, GALNT6, GAREM1, GAS6, GATA2, GCNT1, GGH, GGT1, GGTLC2, GHR, GIPR, GJD2, GLCE, GLDC, GLTP, GLYAT, GLYATL1, GMDS, GMPR, GNAO1, GNG12, GNG7, GPER1, GPR146, GPR37L1, GPR78, GPRC5A, GPRC5B, GPRIN3, GPSM1, GPSM2, GPT2, GRB10, GRHPR, GRID1, GRIN1, GSDME, GSE1, GTF2F2, GUCY1A1, GUCY1B1, GZMM, H2BC17, H6PD, HAVCR1, HCN2, HDAC5, HDAC7, HECTD1, HECTD2, HERC1, HERPUD1, HEY1, HIPK2, HIVEP3, HLA-B, HLF, HMCN1, HMGCS2, HNF1B, HNF4A, HOXC4, HOXD3, HPCAL1, HRG, HS1BP3, HS6ST1, HS6ST3, HSD11B1, HTR1B, HTRA3, ICA1, ID2, IFT88, IGF1R, IGFBP4, IGFBP5, IL36R, INPP5J, IPCEF1, IPPK, IQCE, IQCK, IQSEC1, IQSEC3, IRAG1, IRF2, IRF2BP2, IRS1, ITGA6, ITGAE, ITGB5, ITPKB, IVNS1ABP, JADE1, JAG1, JARID2, JDP2, JUN, KANK1, KAZN, KBTBD11, KCNC4, KCNJ16, KCNJ2, KCNK17, KCNK3, KCNK5, KCNMA1, KCNN2, KCNQ1, KCTD1, KCTD12, KCTD8, KDM4B, KHDRBS3, KIF16B, KIF3B, KIFC3, KIT, KL, KLF15, KLF6, KLHL26, KLHL3, KLK15, KNTC1, KSR1, LAMA5, LBH, LEF1, LGALS3, LGR4, LHX1, LHX4, LIFR, LIMCH1, LIMS1, LIPH, LITAF, LONRF2, LPAR1, LPP, LRATD2, LRCH1, LRIG2, LRMDA, LRP2, LRRC4, LRRC75B, LRRFIP1, LSM12, LTBP2, LY86, LYPD8, MAB21L3, MAB21L4, MACF1, MAD1L1, MAFA, MAGI1, MAL, MAML2, MAP10, MAP2, MAP4K3, MAPRE2, MAPRE3, MARCHF10, MARCKS, MARCKSL1, MBOAT1, MBP, MCC, MCOLN3, MECOM, MED18, MED9, MEDAG, MEF2D, METTL16, METTL27, MFAP3L, MFHAS1, MFRP, MGAT1, MGLL, MGST3, MKLN1, MLN, MME, MMRN2, MOB3B, MOB3C, MPPED2, MPST, MR1, MRAS, MRGPRF, MRLN, MRO, MRPS18A, MRTFB, MSI2, MT1H, MTA3, MTMR12, MTSS1, MUC20, MUC4, MUC6, MVK, MYADM, MYBBP1A, MYCBPAP, MYCN, MYL4, MYLK, MYO10, MYO3B, MYOM3, N4BP3, NCOA2, NCOA7, NCOR2, NCS1, NDST1, NDUFA12, NDUFC2-KCTD14, NEDD1, NEDD4L, NEDD9, NEK6, NEURL1, NEXN, NFATC2, NFE2L3, NHLRC2, NHLRC4, NKAIN1, NLRC5, NOCT, NODAL, NOS1AP, NOVA1, NPAS2, NPHP4, NPNT, NR0B2, NR1H4, NR4A1, NR4A2, NRDC, NRF1, NRIP1, NRP1, NRP2, NRXN3, NTN1, NTNG2, NTRK2, NUAK1, NUFIP1, NUP210, NXPH2, OARD1, OCA2, OGFRL1, OLIG1, OPCML, OSBPL10, OSBPL3, OSBPL6, OXR1, PACS1, PACSIN3, PAK5, PALM2AKAP2, PAPLN, PARP10, PARVB, PCBP3, PCED1B, PCNX1, PDE4A, PDE4D, PDGFRA, PDLIM2, PDZK1IP1, PEDS1, PEPD, PEX14, PFKFB3, PGR, PHB1, PHC2, PHGDH, PHLDA1, PHLDB1, PIBF1, PIK3AP1, PIM1, PISD, PITPNC1, PITPNM2, PKIA, PKIB, PLA2G1B, PLA2G4F, PLAGL2, PLAUR, PLB1, PLBD1, PLCL1, PLEKHA7, PLEKHG1, PLEKHG3, PLEKHH1, PLLP, PLXNA2, PLXNA4, PMAIP1, PNMT, POFUT3, POLR2E, POR, POU2AF1, POU3F3, PPARA, PPARGC1A, PPFIBP2, PPL, PPM1L, PPP1R16B, PPP1R1A, PPP1R9B, PPP2R3A, PPP2R5A, PPP6R2, PRDM16, PRDM4, PRICKLE1, PRICKLE2, PRKAG2, PRKCA, PRKCD, PRKCE, PRKCH, PRKG1, PRKN, PRKX, PRL, PRLR, PROZ, PRPS1, PRR36, PRR5, PRRC2B, PSD3, PSD4, PSEN2, PTCH1, PTCHD4, PTGER3, PTGES, PTH1R, PTK2B, PTMA, PTP4A3, PTPN2, PTPRG, PTPRJ, PWWP2B, PXK, PYGB, PYY, QRSL1, QSOX1, R3HDM4, RAB11A, RAB11FIP3, RAB11FIP4, RAB15, RAB31, RACGAP1, RAD51B, RAI1, RANBP3, RANBP3L, RAP1A, RAP1GAP, RASAL3, RASD1, RASEF, RBM20, RBM33, RBM47, RBPMS, RBX1, RCAN2, RCAN3, REEP3, RETREG1, RFC3, RFESD, RFX1, RGCC, RGS16, RHBG, RHCG, RHOBTB3, RHOD, RHOU, RINL, RIPOR3, RMI2, RNF130, RNF144B, RNF152, ROPN1L, RPLP1, RPS29, RPTOR, RRP7A, RTN4IP1, RTN4RL2, RUNDC3A, S100A11, S100A16, SAP25, SARAF, SARDH, SBF2, SCAMP1, SCD5, SCIN, SCN8A, SCRN1, SCUBE1, SDC1, SEC23IP, SEMA3F, SEMA4A, SEMA4D, SEPTIN9, SERBP1, SERGEF, SERINC2, SFRP1, SFTPB, SFTPD, SFXN5, SGK1, SGPP1, SGPP2, SGSM1, SH2D1B, SH2D4A, SH3BP4, SH3RF1, SH3RF3, SHANK3, SHISA3, SHROOM1, SHROOM3, SIAH3, SIK1, SIM1, SIM2, SIPA1L2, SIX2, SIX4, SLC12A7, SLC12A9, SLC13A2, SLC13A3, SLC16A12, SLC16A5, SLC16A9, SLC19A3, SLC1A1, SLC1A3, SLC1A7, SLC20A2, SLC22A13, SLC22A23, SLC22A31, SLC24A5, SLC25A48, SLC26A9, SLC27A2, SLC28A1, SLC29A1, SLC29A2, SLC2A2, SLC30A5, SLC37A1, SLC38A1, SLC38A11, SLC39A14, SLC43A2, SLC45A3, SLC47A1, SLC4A4, SLC4A9, SLC52A3, SLC5A12, SLC60A1, SLC6A13, SLC6A19, SLC6A3, SLC7A5, SLC7A7, SLC7A9, SLC9A2, SLC9A3, SLC9A4, SLIT2, SMIM2, SMPDL3A, SMTNL2, SMUG1, SMURF1, SMYD4, SND1, SNED1, SNTB1, SNX10, SNX19, SNX29, SNX5, SOCS3, SOD3, SORBS1, SOX4, SP100, SP5, SPAG6, SPAG9, SPARCL1, SPATA13, SPECC1, SPIRE1, SPNS2, SPNS3, SPPL3, SPRED2, SPSB4, SPTBN2, SPTBN5, SRARP, SSR3, ST3GAL1, ST3GAL6, ST6GAL1, ST6GALNAC6, ST8SIA5, STAC2, STAT1, STIM1, STK24, STK32B, STK39, STK40, STON2, STUM, SULF2, SUSD1, SVIL, SWAP70, SYK, SYNE2, SYNGR3, SYT10, SYT13, SYT17, SYT7, SZRD1, TACC1, TACC2, TBC1D1, TBC1D14, TBC1D24, TBC1D9, TBCD, TBXAS1, TCF7, TCF7L1, TCF7L2, TECTB, TEDDM1, TENT5B, TEX13C, TEX2, TEX26, TEX36, TFAP2A, TFAP2B, TFCP2L1, TFDP1, TFEB, TG, TGFBR3, THADA, THEM4, THNSL2, THRB, THSD7A, TICRR, TIMP2, TINAG, TINAGL1, TLE1, TMC1, TMCO4, TMEM101, TMEM156, TMEM174, TMEM176A, TMEM177, TMEM200A, TMEM45B, TMEM50B, TMEM61, TMEM63C, TMEM97, TMPRSS2, TNK2, TNS3, TOMM20, TOP6BL, TP53I11, TPCN1, TRABD2B, TRAF3IP3, TRAPPC9, TRARG1, TRIB1, TRIM16, TRIM2, TRIM26, TRIM7, TSC22D3, TSKU, TSPAN14, TSPAN5, TTBK1, TTC7B, TUBB8, TXN2, TYW2, UBE2H, UBE2QL1, UBL3, UBXN10, UCHL1, UGT2B7, UGT8, UMOD, UMODL1, UQCRFS1, UQCRHL, USH1C, USP12, USP2, USP3, UST, VAT1L, VAV2, VAX2, VEGFA, VGLL4, VPS13D, VPS18, VPS37B, VWA5B1, VWA8, VWF, VXN, WASHC3, WBP1L, WDR1, WIPI2, WNK4, WNT3A, WNT5B, WNT9A, WWP2, YWHAH, ZBTB20, ZBTB38, ZBTB4, ZDHHC11B, ZEB2, ZFAND3, ZFAT, ZFP36L2, ZFP90, ZMIZ1, ZNF195, ZNF429, ZNF462, ZNF532, ZNF648, ZNRF3, ZSCAN1, ZSWIM6

Column: 41467_2021_22368_MOESM5_ESM.xlsx-ICB-Unnamed_6
Caption: We used the R package Signac**2**  Supplementary Data 2
Genes (1269): AAK1, ABCC4, ABCG1, ABHD12, ABHD4, ABL1, ABR, ABTB2, ACBD3, ACKR3, ACO2, ACOT1, ACOT11, ACSS1, ACTL7B, ADAMTS1, ADAMTS15, ADAMTS16, ADAMTS9, ADAMTSL3, ADCY5, ADD1, ADGRA1, ADGRV1, ADRA1B, ADRA2B, ADRA2C, AGAP1, AGBL4, AGFG2, AGK, AGPAT3, AGXT, AHNAK, AHNAK2, AJAP1, AK4, AK5, AKR7A3, ALDH1A2, ALDH1A3, ALDH1B1, ALDH2, ALDOB, ALKAL2, ALOX5, ALPL, ALS2CL, AMN, AMOTL1, AMPD3, ANAPC16, ANK2, ANKRD10, ANKRD2, ANKRD29, ANKRD31, ANKRD33, ANKRD46, ANKRD53, ANPEP, ANXA11, ANXA4, AOAH, AOC3, AOPEP, APBB2, APLP2, AQP1, AQP12B, ARAP1, ARF6, ARFGEF1, ARHGAP26, ARHGAP27, ARHGAP42, ARHGAP6, ARHGEF10, ARHGEF19, ARHGEF3, ARHGEF7, ARID1B, ARID3A, ARID5B, ARL15, ARL4D, ARMC12, ARMC7, ARSJ, ART5, ASAP2, ASB13, ASB7, ASCL2, ASCL4, ASS1, ATF3, ATF7IP, ATG5, ATL2, ATP1A1, ATP2A3, ATP2B2, ATP4B, ATP5MJ, ATP6V0A4, ATP6V0D2, ATP6V1C2, ATP8A2, ATP9A, AVP, AVPR1A, B3GAT1, B3GNT2, B3GNT8, B4GALNT2, B4GALNT3, B4GALT2, BACE2, BACH2, BAIAP2L1, BARX2, BCAR3, BCAS1, BCAS4, BCL2L1, BCOR, BHLHE40, BICC1, BICDL1, BICRA, BIN1, BLMH, BMF, BMPR1B, BNC2, BNIP3L, BOD1, BPNT2, BRD4, BRINP1, BSND, BTG3, BUD13, C10orf62, C12orf75, C14orf132, C16orf96, C1D, C1orf116, C1orf21, C2CD4D, C2orf72, C5orf15, C5orf47, C5orf58, C8A, CA12, CA8, CAB39, CABLES1, CACNA1H, CALM2, CALML3, CAMK1D, CAMK2N1, CAMKMT, CAMTA1, CAPG, CAPN1, CAPN2, CAPZB, CARS1, CASZ1, CCBE1, CCDC12, CCDC13, CCDC200, CCDC40, CCDC57, CCDC85C, CCN4, CCNJL, CCNL1, CCRL2, CD180, CD55, CD82, CD9, CDA, CDC42BPB, CDC42EP1, CDC42EP4, CDC50B, CDCA7, CDH1, CDH20, CDHR3, CDK19, CDKAL1, CDKN1A, CDON, CDR2L, CELF2, CELSR1, CEP78, CERKL, CERS4, CES3, CFDP1, CGNL1, CHAF1B, CHCHD6, CHIT1, CHRDL2, CHRM3, CHRNA4, CHRNA9, CHST2, CHST3, CIBAR1, CIITA, CIMIP5, CIT, CLASP1, CLDN16, CLDN25, CLDN4, CLDN8, CLEC16A, CLINT1, CLIP1, CLIP2, CLMN, CLNK, CLPB, CLSTN3, CLU, CNBD2, COBL, COG6, COL18A1, COL27A1, COL28A1, COL4A2, COL6A1, COMT, COPRS, CORO2B, CORO7, CPA5, CPEB2, CPEB4, CPLANE2, CPM, CPN2, CPNE2, CPT1A, CRIM1, CRIP2, CRMP1, CRNN, CRY2, CRYAA, CRYL1, CSDC2, CSGALNACT1, CTBP2, CTDSPL, CTIF, CTSB, CTSD, CTTNBP2, CUBN, CUX1, CXADR, CYFIP2, CYP26A1, CYP3A7-CYP3A51P, CYP4A11, CYS1, CYTIP, DAB2IP, DACH1, DACT1, DAP, DBH, DCAF4, DCLK2, DCPS, DDC, DDIT4, DDR1, DDX52, DEAF1, DEFB1, DENND2B, DENND5A, DGKI, DHCR24, DHRS3, DHX8, DIO1, DIP2C, DLG5, DLGAP1, DLGAP2, DLL4, DLX2, DLX3, DMGDH, DNAH11, DNAJB8, DNAJC11, DNAJC18, DNAJC5B, DOCK1, DOCK10, DOCK5, DOCK8, DOK4, DOP1B, DPEP1, DPT, DPY19L2, DSG2, DSP, DTNBP1, DUSP1, DUSP4, DUSP9, DYNLRB1, DZIP1, DZIP1L, ECE1, EDARADD, EEA1, EEFSEC, EEIG1, EFHC1, EFHD1, EGF, EGFLAM, EGFR, EGLN1, EIF1, EIF4E2, EIF4G3, EIPR1, ELF3, ELFN1, ELFN2, ELOA, ENOX1, ENTREP1, EPB41L1, EPB41L4B, EPCAM, EPHA2, EPHX2, EPS15L1, ERGIC1, ERLN, ERMP1, ERRFI1, ESRP1, ESRRB, ESRRG, ESYT3, ETS2, EVA1C, EYA2, F3, FAM107B, FAM110B, FAM120B, FAM13C, FAM161A, FAM169A, FAM171A1, FAM20C, FAM222A, FAM241B, FAM3B, FAN1, FANCC, FBN3, FBXL22, FBXO27, FBXO32, FBXO34, FGD2, FGD5, FGF1, FGF9, FGFR2, FHDC1, FKBP5, FLNB, FMO4, FNBP1L, FNIP2, FOSL2, FOXF1, FOXI1, FOXN3, FOXO1, FOXP1, FOXP4, FOXQ1, FREM1, FRK, FRMD1, FRMD4A, FRMD4B, FSTL4, FTCD, FURIN, FYB2, FZD7, GAB2, GADD45A, GADD45G, GAL3ST1, GALNT11, GALNT14, GALNT18, GALNT6, GALNT7, GAREM1, GAS6, GATA2, GCGR, GCNT1, GCNT2, GGACT, GGH, GGT1, GGTLC2, GLDC, GLI2, GLI3, GLRX, GLTP, GLYAT, GLYATL1, GMDS, GNA11, GNG12, GNG7, GOLGA6L6, GPD1L, GPER1, GPR146, GPR160, GPR37, GPR37L1, GPR78, GPRC5A, GPRC5B, GPRIN3, GPSM1, GPSM2, GRAMD1B, GRAMD1C, GRB10, GRHL1, GRHPR, GRID1, GRM8, GSDME, GSE1, GUCY1A1, GZMM, HAAO, HCN2, HDAC5, HDAC7, HEATR5A, HECTD2, HELT, HERC1, HES1, HIPK2, HLF, HMGA1, HMGCS2, HMX3, HNF1B, HNF4A, HNRNPA3, HNRNPLL, HOXB7, HOXC4, HPCAL1, HPD, HRG, HROB, HS1BP3, HS6ST1, HSD11B1, HSPA12A, HSPG2, ICA1, ID2, ID3, ID4, IER5L, IFT22, IFT38, IFT88, IGF1R, IGFBP4, IGFBP5, IGLL1, IGSF9, IL17D, IL36R, ILDR1, INPP4B, INSR, INSRR, IPPK, IQCE, IQGAP2, IQSEC3, IRAG1, IRF2BP2, IRS1, IRS2, ITGA6, ITGA9, ITGAE, ITGB4, ITGB5, ITPK1, IVNS1ABP, JADE1, JADE2, JAG1, JDP2, JUN, JUP, KAZN, KBTBD11, KCNC4, KCNIP3, KCNJ16, KCNK1, KCNK17, KCNK5, KCNQ1, KCTD1, KCTD12, KDM4B, KIAA0232, KIAA1549, KIF13B, KIF3B, KIFC3, KIRREL1, KIT, KL, KLF14, KLF15, KLF6, KLF7, KLHL23, KLHL26, KLHL3, KLK15, KNTC1, KRT7, KRT8, KRT80, KRT86, LAMB4, LBH, LDLRAD4, LGALS3, LGALS3BP, LHPP, LHX1, LHX4, LIMCH1, LIMS1, LIPA, LITAF, LMTK3, LNX1, LONRF2, LPAR1, LPIN1, LPP, LRIG2, LRMDA, LRRC61, LRRC75B, LTBP2, LY86, LYL1, LYN, LYPD8, LYSMD2, MAB21L3, MAB21L4, MACF1, MACROD1, MACROH2A1, MAD1L1, MAFA, MAGI1, MAL, MAL2, MAML2, MAN1C1, MAP10, MAP3K8, MAPK13, MAPKAP1, MARCKS, MARCKSL1, MARK1, MAST4, MBOAT1, MBOAT2, MCF2L, MDGA1, MECOM, MED18, MED9, MEDAG, MEF2D, METRNL, METTL27, MFAP3L, MFHAS1, MFNG, MFRP, MFSD6, MGAT1, MGST3, MICALL2, MKLN1, MLLT1, MLN, MMD, MME, MMRN2, MOB3B, MPRIP, MR1, MRGPRF, MRLN, MRPS18A, MRPS5, MRPS6, MRTFB, MSI2, MT1H, MTCL2, MTHFD1L, MTMR14, MTSS1, MUC20, MUC6, MVD, MVK, MYBBP1A, MYBL2, MYC, MYCBPAP, MYCN, MYL4, MYLK, MYO10, MYO18A, MYO1B, MYOF, MYOM3, MYRIP, NCCRP1, NCOA7, NCOR2, NCS1, NDRG1, NDST1, NDUFA11, NDUFA12, NDUFC2-KCTD14, NEBL, NEDD1, NEDD4L, NEDD9, NEK6, NEURL1, NEXN, NFKBIA, NFYC, NHLRC4, NHSL1, NHSL3, NIBAN2, NKAIN1, NLRC5, NNMT, NOAZFP, NOCT, NOS1AP, NPNT, NR0B2, NR1H4, NR2F2, NR6A1, NRDC, NRF1, NRG1, NRP1, NRP2, NT5M, NTN1, NTRK2, NUAK2, NUDCD3, NUDT18, NUDT2, NUFIP1, NUP210, NXNL2, OARD1, OCLN, OGDH, OGDHL, OGFRL1, OLIG1, OPCML, OR4N4, OSBPL10, OSBPL5, OSTM1, OXR1, OXT, PAK4, PALM2AKAP2, PANK1, PAPLN, PAQR5, PARN, PARP10, PARP11, PARVB, PBX1, PCMTD2, PCNX1, PCOLCE, PDE10A, PDE1C, PDE4D, PDE9A, PDGFRA, PDLIM2, PDP1, PDZD2, PDZK1IP1, PEDS1, PEPD, PERP, PEX14, PFDN1, PFKFB3, PGR, PHACTR2, PHB1, PHB2, PHGDH, PHLDA1, PHLDB1, PHLDB2, PHYHIPL, PIBF1, PIK3R1, PIM1, PIP5K1B, PISD, PITPNC1, PITPNM2, PJA2, PKHD1, PKIB, PLA2G4F, PLA2G6, PLAAT3, PLAAT4, PLAGL2, PLB1, PLBD1, PLCG2, PLCL2, PLEKHB2, PLEKHG6, PLLP, PLXNA2, PLXNA4, PMAIP1, PMM1, PNRC1, POFUT1, POFUT2, POLR1A, POLR2E, POP5, POR, POU2AF1, POU2AF3, POU2F3, POU3F3, PPARA, PPARG, PPARGC1A, PPFIBP2, PPL, PPM1L, PPM1M, PPP1CB, PPP1R13B, PPP1R16B, PPP1R1A, PPP1R3C, PPP1R9B, PPP2R5A, PRAG1, PRDM1, PRDM16, PRDM4, PRELID2, PRKAA2, PRKAG2, PRKCD, PRKCE, PRKCH, PRKN, PRLR, PROB1, PROSER2, PROZ, PRR5, PRR5-ARHGAP8, PRRC2B, PRUNE1, PSAP, PSD3, PSD4, PSEN2, PSMG2, PTCHD4, PTDSS2, PTK2B, PTMA, PTPN3, PTPRG, PTPRJ, PTPRN2, PWWP2B, PXK, PYGB, QRSL1, QSOX1, R3HDM4, RAB10, RAB11A, RAB11FIP3, RAB11FIP4, RACGAP1, RAD51B, RAI1, RALA, RANBP3, RAP1A, RAP1GAP, RAP1GAP2, RAPGEF1, RAPGEF2, RARRES2, RASSF6, RBM33, RBM47, RBM5, RBPMS, RBX1, RCAN2, RCAN3, REEP3, RER1, RETREG1, RFC3, RFT1, RFWD3, RFX4, RGL4, RGPD5, RHBG, RHEB, RHOBTB3, RHOU, RIMBP2, RMI2, RNF152, RNF216, RORA, RPL3, RPS29, RPTOR, RREB1, RRP1, RTN4IP1, RUNX2, RYBP, S100A11, S100A2, S100A5, SACK1B, SACK1D, SAMD14, SAP25, SAP30BP, SARAF, SARDH, SATB1, SCAMP1, SCD5, SCIN, SCN8A, SCOC, SCRN1, SDC1, SEC23IP, SECTM1, SEMA3C, SEMA3F, SEMA4B, SEMA6D, SEPTIN9, SERBP1, SERGEF, SERINC2, SERPINB1, SETMAR, SFRP1, SFTPD, SFXN5, SGPP1, SGPP2, SH2D1B, SH2D4A, SH2D6, SH3BP4, SH3RF1, SH3TC1, SHANK3, SHB, SHH, SHISA2, SHISA3, SHROOM1, SHROOM3, SIGIRR, SIK1, SIM2, SIPA1L2, SIX1, SLC12A7, SLC13A2, SLC13A3, SLC16A10, SLC16A12, SLC16A5, SLC19A1, SLC1A2, SLC1A3, SLC1A7, SLC22A11, SLC22A13, SLC22A15, SLC22A2, SLC22A23, SLC22A5, SLC24A5, SLC25A17, SLC25A42, SLC26A9, SLC27A2, SLC28A1, SLC29A1, SLC29A2, SLC29A3, SLC2A2, SLC30A5, SLC35F3, SLC35H1, SLC37A1, SLC38A11, SLC39A14, SLC43A2, SLC44A3, SLC45A3, SLC47A1, SLC4A4, SLC4A9, SLC52A3, SLC5A12, SLC66A2, SLC6A12, SLC6A13, SLC6A18, SLC6A19, SLC6A3, SLC6A4, SLC6A6, SLC7A5, SLC7A6, SLC7A7, SLC7A9, SLC9A2, SLC9A3, SLCO4A1, SMAD6, SMIM2, SMTNL2, SNED1, SNTB1, SNX10, SNX18, SNX19, SNX27, SNX29, SNX5, SNX9, SOD3, SORBS1, SORBS3, SORL1, SOWAHA, SOWAHC, SOX4, SOX9, SP100, SPACDR, SPAG1, SPAG9, SPARCL1, SPATA13, SPECC1, SPIDR, SPIRE1, SPIRE2, SPNS3, SPOCK1, SPRY1, SPSB4, SPTBN1, SPTBN2, SPTBN5, SPTLC2, SREK1, SSBP3, SSH3, SSR3, ST14, ST3GAL1, ST3GAL2, ST6GAL1, ST7, ST8SIA5, STAC, STAC2, STAT1, STIM1, STK11, STK32B, STK40, STON2, STOX2, STUM, SULF2, SUN1, SUSD1, SUSD2, SVIL, SWAP70, SYK, SYNC, SYNE2, SYNGR3, SZRD1, TACC1, TACC2, TACSTD2, TADA3, TAF1B, TASOR, TBC1D1, TBC1D14, TBC1D16, TBC1D9, TBCD, TBL1X, TBL1XR1, TBX3, TBXAS1, TCEANC2, TCF3, TCF7, TCF7L1, TCF7L2, TCL1B, TESMIN, TEX13C, TEX2, TEX36, TFAP2A, TFAP2B, TFCP2L1, TFEB, TG, TGFBR2, TGFBR3, THNSL2, THRAP3, THSD7A, THY1, TIAM1, TIMP2, TIMP3, TINAG, TINAGL1, TJP3, TLDC2, TLE1, TLN2, TMC1, TMCO4, TMEM101, TMEM106B, TMEM127, TMEM156, TMEM176A, TMEM177, TMEM51, TMEM63C, TMEM94, TMEM97, TMPRSS2, TNFAIP3, TNFRSF11B, TNFRSF21, TNK2, TNS3, TOMM20, TOP6BL, TOX3, TPM1, TPST1, TRABD2B, TRAPPC12, TRAPPC9, TRARG1, TRIB1, TRIM16, TRIM2, TRIM26, TRIM56, TRIM69, TRIM71, TRMT9B, TRPC1, TSC22D3, TSKU, TSPAN13, TSPAN14, TSPAN5, TSPAN8, TSPAN9, TTBK1, TTC39A, TTC39B, TTC7B, TTLL6, TTYH3, TUB, TWF2, TXNRD3, TYW2, U2SURP, UBE2I, UBE2QL1, UBL3, UBXN10, UCHL1, UCP2, UGT1A6, UGT8, UMOD, UMODL1, UNC13C, UQCRFS1, USH1C, USP12, USP2, USP25, USP3, UTRN, UXS1, VASN, VAT1L, VAV2, VAV3, VAX2, VDR, VEGFA, VGLL4, VIPR2, VPS13C, VPS13D, VPS18, VPS37B, VWA5B1, VWF, VXN, WBP1L, WDR1, WDR72, WDR81, WFDC1, WFDC2, WIPI1, WNK4, WNT5B, WNT9A, WSB1, WWP2, XXYLT1, YPEL2, ZBED5, ZBTB16, ZBTB4, ZBTB43, ZC3HC1, ZCCHC14, ZDHHC1, ZDHHC11B, ZDHHC19, ZEB2, ZFAND3, ZFAT, ZFP36L2, ZMIZ1, ZNF143, ZNF217, ZNF263, ZNF532, ZNF596, ZNF695, ZNF74, ZNF98, ZNRF3, ZSCAN1, ZSCAN2, ZSWIM6, ZYG11B

Column: 41467_2021_22368_MOESM5_ESM.xlsx-PODO-Unnamed_6
Caption: We used the R package Signac**2**  Supplementary Data 2
Genes (1319): AADACL4, AASDH, ABCA4, ABCA7, ABHD4, ABLIM1, ABLIM2, ABR, ACBD3, ACBD4, ACOT11, ACOX2, ACOXL, ACSF2, ACSL1, ACTN4, ADA2, ADAM22, ADAMTS10, ADAMTS16, ADAMTS19, ADAMTS9, ADD3, ADGRG1, ADRA2C, AFAP1, AFAP1L2, AFDN, AGAP3, AGBL4, AGPAT2, AGPAT3, AHDC1, AHNAK, AK5, AKAP13, AKT2, AKT3, ALDH1L1, ALDH3B1, ALDH8A1, ALPL, ALS2CL, AMER3, AMN, AMPD3, ANGPT1, ANGPTL6, ANK1, ANK3, ANKRD11, ANKRD30A, ANKRD33B, ANPEP, ANTXR2, ANXA2, AOC3, AOPEP, AP1S3, AP2A2, APBA1, APBB2, API5, APLN, ARAP1, ARB2A, ARC, ARF1, ARF6, ARHGAP20, ARHGAP23, ARHGAP24, ARHGAP28, ARHGAP29, ARHGEF10L, ARHGEF17, ARHGEF18, ARHGEF19, ARHGEF2, ARHGEF26, ARHGEF3, ARHGEF37, ARHGEF38, ARID3B, ARPC1B, ARRB1, ARRDC2, ART4, ASAP2, ASB7, ASCL5, ASPNAT, ATF5, ATF7IP2, ATOH8, ATOX1, ATP10A, ATP10D, ATP11A, ATP2A3, ATP5MJ, ATP6AP2, ATP6V0A1, AUTS2, B9D1, BAK1, BATF3, BAZ1B, BBS9, BCAN, BCAP29, BCAR3, BCL7A, BCR, BHMT2, BICDL1, BIN3, BLNK, BMF, BMP1, BMP2, BMPR2, BMS1, BNIP3L, BOD1, BOD1L1, BOK, BPHL, BSND, BTBD16, BTG1, BTG2, BTG3, C10orf67, C16orf96, C1GALT1, C1QL1, C1QTNF1, C1orf159, C1orf198, C1orf21, C8A, C8orf33, CA12, CAB39L, CABIN1, CACNA1H, CALD1, CALM2, CAMK2N1, CAMKK2, CAMTA1, CAPN12, CAPN2, CASKIN2, CAST, CASZ1, CAVIN1, CBLB, CBX7, CCAR2, CCBE1, CCDC28B, CCDC85C, CCDC89, CCN6, CCNDBP1, CCSAP, CCSER1, CD24, CD248, CD46, CD55, CD58, CD81, CD83, CD9, CD93, CDC14A, CDC20B, CDC25B, CDC27, CDC42EP1, CDC7, CDH1, CDH11, CDH2, CDH20, CDK19, CDK2AP1, CDK5RAP2, CDON, CDR2L, CELSR1, CELSR3, CENATAC, CEP295NL, CEP76, CEP78, CEP85L, CERKL, CERS6, CFAP251, CGNL1, CHFR, CHI3L2, CHIC1, CHN1, CHRNB1, CHSY1, CIMAP1C, CIT, CLDN3, CLDN7, CLEC16A, CLEC3B, CLIC5, CLINT1, CLIP2, CLIP4, CLMB, CLMN, CLN6, CLPP, CLSTN2, CMIP, CMTM3, CMTM4, CMYA5, CNBD2, CNIH3, CNN2, CNTD1, CNTFR, CNTRL, COBL, COG7, COL4A2, COL4A3, COMT, COMTD1, COQ8B, CORO2A, CORO2B, COTL1, CPA5, CPAMD8, CPAP, CPEB2, CPEB3, CPM, CPN2, CRB2, CRB3, CREB3L2, CRIM1, CRIP2, CRIP3, CROCC, CRTC1, CSGALNACT2, CSNK1A1, CSRP1, CSTA, CTBP2, CTDSPL, CTNND1, CTSH, CTTNBP2, CUEDC1, CUX1, CYB5R4, CYP1B1, CYP2U1, CYS1, DAAM2, DACH1, DACT2, DAPK1, DBI, DBN1, DCAF12, DCAKD, DCBLD1, DCPS, DCTD, DCTN6, DDAH1, DDB2, DDN, DEFB1, DENND1A, DENND2A, DEPDC1, DGKD, DHCR24, DHRS3, DHRS7B, DKKL1, DLC1, DLG5, DLGAP1, DMGDH, DMWD, DNAH9, DNAJC18, DNM2, DOCK1, DOCK5, DOK1, DOK7, DOT1L, DPT, DPY19L3, DPYSL2, DPYSL3, DRD4, DSC1, DSC2, DSE, DUSP5, DUSP9, DUX4, DYNLRB1, DZIP1, EBF2, EBLN1, ECM1, EEA1, EEF1E1, EEIG1, EFHC1, EFNA5, EGFR, EGR3, EHD2, EHD4, EHF, EID3, EIF3M, EIF4E2, EIF5, EMB, EML6, EMX2, ENG, ENPEP, ENPP1, ENTPD6, EPB41L4B, EPCAM, EPHA2, EPHA5, EPHA7, EPHX3, EPN2, ERBB2, ERC1, ERCC1, ERGIC1, ESPN, ESR2, ESRP1, ESRRB, ESYT1, ESYT2, EVA1B, EYA2, EZR, F2RL1, F3, FA2H, FAM107A, FAM111B, FAM114A1, FAM120A, FAM131C, FAM13C, FAM149A, FAM187A, FAM20C, FAM32A, FAM43A, FAM50B, FAM53B, FAM81A, FAM89A, FARP1, FAT1, FBXL7, FBXO21, FBXW7, FCAMR, FEM1B, FGD5, FGF1, FGFR1, FGFR3, FGFR4, FHDC1, FHOD3, FIGN, FJX1, FKBP5, FLNB, FLRT2, FMN2, FMNL3, FMO4, FNBP1, FNIP2, FOS, FOSL2, FOXC1, FOXD1, FOXD2, FOXL1, FOXN4, FOXQ1, FREM1, FREM2, FRMD1, FRMD3, FRS2, FRY, FSCN1, FSTL1, FXYD1, FXYD6, FYN, FZD2, GADD45G, GALK2, GALNT14, GALNT15, GALNT18, GALNT9, GAP43, GAS1, GATAD2A, GCGR, GCNT2, GDAP1, GET1, GGACT, GGH, GGTLC2, GIPC2, GJA1, GLDC, GLI2, GLI3, GLIS3, GLRX, GLRX5, GLS, GLYAT, GLYATL1, GMDS, GNA13, GNG7, GP5, GPC1, GPC6, GPER1, GPR148, GPR39, GPRC5A, GPRIN3, GPSM1, GPSM3, GRHL2, GRID1, GRIK4, GRK5, GSE1, GSG1, GSN, GUCY1A1, H2AC12, H2AC4, H3C3, H4C2, H6PD, HAAO, HAO2, HELT, HIPK2, HIVEP2, HIVEP3, HK2, HLA-A, HLF, HMCN1, HNF1B, HOXA1, HOXA3, HPCAL1, HRG, HS3ST1, HS3ST3A1, HS3ST3B1, HS6ST1, HSD17B3, HSPA12A, HSPB8, HTATIP2, HTRA1, HUS1, ID3, IDO2, IFFO1, IFFO2, IFI16, IFI30, IFI6, IGF1R, IGF2R, IGFBP2, IGSF3, IL10RB, IL1R2, IL40, IMPA2, IMPDH1, INF2, INSC, INSR, IP6K2, IP6K3, IPCEF1, IQGAP2, ISOC2, ISX, ITGA10, ITGA3, ITGA6, ITGAV, ITGB5, ITGB6, ITGB7, ITIH5, ITPKB, ITPR1, IVNS1ABP, JADE1, JARID2, JHY, JPH1, JRK, JTB, JUP, KANK1, KAT2B, KBTBD11, KCNAB1, KCND3, KCNH2, KCNIP3, KCNJ1, KCNJ10, KCNJ16, KCNMB2, KCNN2, KCNQ1, KCTD1, KCTD10, KCTD12, KDM4B, KHDRBS3, KIAA0232, KIAA1614, KIAA1671, KIRREL1, KLF13, KLF6, KLF7, KLHL29, KLHL42, KTN1, LAD1, LAMA5, LAMB1, LAMB3, LARGE1, LBH, LBR, LGALS1, LHFPL6, LIG4, LIMK2, LIMS2, LIPC, LLGL2, LMO7, LMTK3, LNX1, LOX, LPIN1, LRFN4, LRMDA, LRRC2, LRRC28, LRRC4, LRRFIP1, LSM3, LSM4, LTBP4, LTO1, LY86, LYPD3, LYPD8, MACROD1, MACROD2, MAF, MAFA, MAFB, MAK, MAL, MAML2, MAML3, MAMLD1, MAN1C1, MAP3K11, MAP3K13, MAP6, MAPK10, MARF1, MARVELD3, MB, MBP, MCC, ME3, MECOM, MED13L, MED15, MED4, MEF2D, MEGF9, MEIOC, MEIS1, MEIS2, MEN1, MET, METTL27, MEX3B, MEX3D, MFNG, MFSD6, MGAT1, MGAT5, MICAL2, MICAL3, MIDEAS, MIOX, MLN, MME, MMP16, MOCS1, MOGAT1, MOSMO, MPPED2, MRGPRF, MRO, MROH1, MRPL55, MRPS18A, MSI2, MTHFD2, MTRES1, MVB12A, MXRA7, MYADM, MYBPH, MYC, MYEOV, MYH9, MYL9, MYLK, MYLK4, MYO1B, MYO5C, MYOF, MYOM3, N4BP2L2, NACC2, NAE1, NALF1, NANOS3, NAPSA, NATD1, NAV2, NCBP2L, NDFIP2, NDNF, NDOR1, NDRG1, NDRG2, NDUFA12, NDUFS2, NEBL, NEDD1, NEDD4L, NEDD9, NFE2L1, NFE2L2, NFE2L3, NFIC, NHERF2, NKD1, NME7, NOC2L, NOD1, NOL3, NOTUM, NPAS3, NPHS2, NPNT, NPR1, NPR3, NQO2, NR0B2, NR1H4, NR2F1, NR3C2, NR4A3, NRG1, NRIP1, NRM, NRXN3, NTN4, NTNG2, NUCB1, NUFIP1, NUP210, NUP93, NXN, OCA2, OCLN, OGDHL, OGFRL1, OPCML, OR4F16, OST4, OTOS, OVOL1, PACSIN3, PAK1, PAK6, PALLD, PALM, PALM2AKAP2, PALM3, PALS1, PAM, PAQR5, PARD3, PARD3B, PARD6B, PARD6G, PARP10, PARP14, PARVA, PAXX, PC, PCARE, PCBP3, PCDH1, PCDH7, PCED1B, PCMTD2, PDE10A, PDE3A, PDE4D, PDE9A, PDGFRB, PDLIM2, PDLIM7, PDXK, PDZRN3, PEDS1, PEPD, PFKFB3, PFKFB4, PFKP, PGAP3, PGCKA1, PGR, PGS1, PHACTR3, PHACTR4, PHF21B, PHLDB1, PHYHIP, PIBF1, PIEZO1, PIK3CD, PIK3R1, PIMREG, PIP5K1C, PISD, PITPNC1, PITPNM2, PKD1, PKDCC, PKHD1, PKNOX2, PLA2G4F, PLA2G6, PLA2R1, PLAAT3, PLAUR, PLCB4, PLCE1, PLCXD2, PLEC, PLEKHA2, PLEKHA6, PLEKHA7, PLEKHM2, PLEKHO1, PLPP1, PLPP3, PLTP, PLXNA2, PLXNA4, PLXNC1, PLXND1, PMEPA1, PNMT, PODXL, POFUT2, POLA2, POLI, POMT2, POP5, POR, POU3F3, PPARGC1A, PPFIA3, PPFIA4, PPFIBP2, PPM1L, PPP1R13B, PPP1R16B, PPP1R1A, PPP1R26, PPP1R3B, PPP1R3C, PPP2R3A, PPP2R5B, PPP6R2, PRDM11, PRDM16, PRDM5, PRELID3A, PREPL, PRICKLE1, PRICKLE2, PRKAG2, PRKAR2B, PRKCA, PRKCG, PRKG1, PRL, PRMT6, PROM2, PROS1, PRPS1, PRR15, PRR15L, PRRC2B, PRX, PRXL2A, PSMA5, PSMG3, PTBP1, PTDSS1, PTDSS2, PTGDS, PTGER4, PTGR3, PTMA, PTP4A3, PTPN18, PTPN3, PTPN9, PTPRG, PTPRJ, PXDC1, PYGB, PYGM, QRSL1, RAB11FIP3, RAB11FIP4, RAB17, RAB31, RAB3IL1, RAB5C, RAD23B, RAD51B, RAI1, RAI14, RANBP6, RAP1GAP, RAPGEF1, RAPGEF3, RAPH1, RARG, RARRES2, RASAL3, RASL11B, RASSF8, RBM47, RBM5, RBMS1, RBPMS, RERE, RETREG1, REXO1, RGPD3, RGS10, RGS3, RHEB, RHOBTB2, RHOU, RHPN1, RHPN2, RILPL1, RIMKLB, RIOK3, RIPK4, RIPOR1, RIPOR3, RNF144A, RNF152, RNF220, RNH1, RNLS, ROBO1, ROBO2, RPL14, RPL37A, RPLP1, RPN1, RPP25L, RPS29, RPTOR, RPUSD4, RREB1, RRP1, RSPH9, RTP5, RUNX1, RYR3, S100A16, S100A6, SALL1, SASH1, SBF2, SBSPON, SCARB1, SCFD1, SCFD2, SCHIP1, SCPEP1, SCTR, SDC1, SDC3, SDK1, SEC14L1, SEC16B, SEC61B, SEMA4A, SEMA5A, SEPTIN11, SEPTIN9, SERTAD1, SERTAD2, SESN3, SFMBT2, SFRP1, SGIP1, SGK2, SGPP2, SH2D3A, SH2D7, SH3BP4, SH3BP5, SH3PXD2A, SH3RF1, SH3TC1, SHANK2, SHB, SHISA2, SHROOM3, SIK1, SIK3, SIL1, SIM1, SIM2, SIRPA, SIRT4, SIX2, SKIC8, SKOR1, SLC12A3, SLC12A4, SLC13A2, SLC16A12, SLC16A2, SLC16A5, SLC19A3, SLC1A7, SLC24A3, SLC25A18, SLC27A3, SLC28A3, SLC30A5, SLC35B4, SLC35C1, SLC35D4, SLC35G1, SLC39A14, SLC39A4, SLC3A1, SLC43A2, SLC44A2, SLC44A3, SLC45A1, SLC45A3, SLC47A1, SLC4A1AP, SLC5A10, SLC60A1, SLC66A2, SLC6A6, SLC7A8, SLC9A3, SLC9D1, SMAD3, SMAD6, SMARCA2, SMARCAL1, SMIM2, SMTNL2, SNAP47, SNCA, SNED1, SNX10, SNX19, SNX29, SNX33, SNX5, SOCS3, SORBS2, SORBS3, SORT1, SPAG4, SPATA13, SPC24, SPEN, SPIDR, SPINDOC, SPINT1, SPOCK1, SPOCK2, SPON2, SPRY1, SPSB1, SPTB, SPTBN4, SPTBN5, SRGAP2C, SRL, SRRM5, SRSF8, SSBP3, SSBP4, SSC5D, SSH2, ST14, ST3GAL1, ST3GAL6, ST6GAL1, ST6GALNAC3, ST6GALNAC6, STARD10, STEAP2, STK33, STMN1, STON2, STPG2, STRIP2, STX12, SUFU, SULF2, SULT1C2, SUPT5H, SUSD1, SUSD6, SVIL, SYBU, SYNE1, SYNE2, SYNJ1, SYNJ2, SYNPO, SYS1, SYT1, SYT8, SYT9, TACC2, TACR3, TACSTD2, TANC1, TARS2, TASOR, TBC1D1, TBC1D14, TBC1D24, TBL1XR1, TBL3, TBXAS1, TCF21, TCF7L1, TCIM, TEAD1, TEAD3, TENM3, TERF2, TET3, TFAP2A, TFAP2B, TFCP2L1, TFEB, TGFB3, TGFBR3, THAP4, THBS1, THRB, THSD7A, THY1, TIMP2, TIMP3, TINAG, TJP1, TJP2, TLE1, TLE3, TLE4, TMBIM6, TMC1, TMCO4, TMEM161B, TMEM17, TMEM170B, TMEM171, TMEM178A, TMEM200A, TMEM200B, TMEM200C, TMEM208, TMEM213, TMEM219, TMEM235, TMEM45A, TMEM51, TMIE, TMPO, TMPRSS2, TMSB4X, TMTC1, TNFRSF10B, TNFRSF11B, TNFRSF21, TNK2, TNS1, TNS3, TOM1L2, TOMM20, TP53RK, TPBG, TPD52, TPD52L1, TPM2, TPM4, TPRG1, TRABD2B, TRAF3IP2, TRAK1, TRAM2, TRAP1, TRAPPC10, TRAPPC9, TRIB1, TRIB2, TRIM2, TRIP10, TRPC1, TRPC6, TSC2, TSC22D3, TSHZ3, TSLIG3A, TSPAN2, TSPAN32, TSPAN9, TSTD3P, TTC39A, TUB, TUBA1C, TUBA4A, TULP1, TUT7, TXN2, TXNRD1, TYRO3, UBE2L6, UBE2S, UBR4, UBXN10, UGT1A6, UGT2B7, UMOD, UNC5C, UQCRC1, USH1C, USP12, USP25, UTP14A, UTRN, VAC14, VAMP5, VAMP8, VAV2, VAV3, VDR, VEGFA, VGLL4, VILL, VIM, VIPR2, VPS13D, VPS37C, VSIR, VXN, WASF2, WBP1L, WDR18, WFDC1, WFS1, WIPI1, WNT9A, WSB1, WT1, WTIP, WWC1, WWC3, WWTR1, XAB2, XIRP2, XKR4, XPO6, XRCC3, XXYLT1, YBX2, YJEFN3, YPEL2, ZBED3, ZBTB16, ZBTB17, ZBTB38, ZBTB46, ZBTB47, ZBTB7C, ZCCHC3, ZDHHC1, ZEB1, ZEB2, ZFAND3, ZFAND5, ZFAT, ZFHX2, ZFHX3, ZFP36L1, ZFP36L2, ZFPM2, ZKSCAN3, ZMIZ1, ZMIZ2, ZNF160, ZNF263, ZNF274, ZNF304, ZNF32, ZNF383, ZNF385A, ZNF423, ZNF43, ZNF462, ZNF496, ZNF521, ZNF609, ZNF618, ZNF648, ZNF7, ZNF703, ZNF704, ZNF708, ZNF726, ZNF738, ZNF765, ZNHIT3, ZNRF1, ZNRF3, ZSCAN1, ZSWIM5, ZSWIM6
